Gene lists read by software from the paper's tables and supplementary files (Rummagene). Names were converted to human gene symbols, whatever the organism studied; row order is not kept.

Genes (9): GAPDH, SNX30, MYH9, IFIH1, CASP8, UTRN, COL1A1, ITGA5, VGF
Column: fendo-16-1652898.nxml-Table_1-Gene_Symbol_Human

Genes (240): PHB2, TP53, CSNK2B, ATG13, UBE2L3, BAG5, CHCHD3, BCL2, GDAP1, ATG9A, PLSCR1, STK4, CNOT4, MON1A, TOMM5, ZFYVE1, TFRC, SPG21, RIMOC1, HSPA1L, MAVS, TFEB, PRKN, ATG12, GABARAPL1, BCAS3, SH3GLB1, HTT, WDR26, SLC12A4, FUNDC1, CERS1, ULK1, PARL, EMC1, TFE3, NIPSNAP2, AKT1, UBB, VPS35, CAV1, OPA1, USP8, ARMCX3, RNF31, BNIP3L, HMGB1, SESN2, FBXO7, ARL6IP5, NLRP3, BLOC1S1, SAMM50, RNF121, RHOT1, PGAM5, FIS1, BET1, MAP1LC3B, CLEC16A, ANO6, MAP1LC3C, ATG5, VPS13C, RCAN1, RNF41, UBA52, VDAC2, MTX2, UBC, RAB7A, KRT15, CHUK, LRRK2, ATP5IF1, PHAF1, TSPO, CHMP2A, FLOT2, STOM, TBC1D17, RMDN3, KRAS, FTMT, NFE2L2, MFF, PHB1, SPATA18, UBE2G2, HIF1A, ATG14, SREBF2, WIPI1, WIPI2, MAPK1, HK2, MFN1, NRF1, TBC1D15, SEC22B, PI4K2A, HSPA9, VAPA, ARFIP2, ATG4B, VCP, ARIH2, BCL2L1, USP15, CSNK2A1, LRBA, ATG4C, APP, PEX13, MAPK14, ESYT1, MAP2K1, RPS27A, MARCHF5, MST1, SLC12A6, ATG2B, SIRT1, BECN1, ATM, HUWE1, PI4KB, MUL1, OGT, LRPPRC, TAFAZZIN, TOMM7, SNCA, HRAS, TBC1D5, AKAP1, PRKAA1, SHC1, TOM1, VDAC3, TOMM70, SLC25A4, FKBP8, REEP5, TIGAR, SLC25A5, TGFB1, DNM1L, ATG7, GABARAP, HSPA8, VDAC1, FOXO3, TSC2, NME4, VPS13D, MTERF3, BCL2L13, ITCH, STX17, HDAC6, SPATA33, OPTN, HSPD1, ABCE1, PRKAA2, TOMM22, SRC, STX10, GDI2, ATG4D, UBXN6, GPD2, TBK1, CALCOCO2, USP33, USP36, MAP1LC3A, TDRKH, ZFYVE16, GBA1, BNIP3, ATP1B1, PTRH2, MIEF1, ATAD3A, PELO, TOMM6, STEAP3, NDUFA10, USP30, NR4A1, PINK1, MFN2, MAP1LC3B2, RB1CC1, MTOR, TCHP, TOMM20, LPCAT3, NBR1, FADS2, MAP2K3, CCZ1B, IMMT, UBXN1, BAG6, CSNK2A2, TIMM23, CDC37, MAP2K2, SNX3, ATG2A, MCL1, GABARAPL2, CISD1, AMFR, FBXW7, RMC1, TOMM40, ATG4A, MDH1, FANCC, SIRT3, PTEN, PPARGC1A, SQSTM1, UQCRC2, OCIAD1, MTX1, ATG16L1, NIPSNAP1, LMAN1, MON2, AMBRA1, HTRA2, RETREG1, MTARC2, TIMM44, EPHA2
Column: Table1.xlsx-Sheet1-Table_S1_Mitophagy-Related_Genes

Genes (234): TSG101, BAX, A1BG, ZC3H7B, LDHA, E2F3, TXNIP, RIGI, WDR45, SLC25A24, ABCC1, USP35, PSMB8, CAMKK2, CAV2, MLF2, HNRNPD, APEX1, TUFM, SEC23A, VPS28, STOML2, GAPDH, CORO1C, FADS3, CD55, C9orf72, NDUFV1, ARIH1, ATP12A, NEFL, ENO1, RAB10, TRIM25, BST2, CCZ1, SIAH3, BAG4, SDCBP, OSBPL5, ACSL5, NNT, ATP9B, PPM1L, EMD, MYH2, PRAF2, TAX1BP1, EEF1A1, CHMP5, TNRC6A, EPS8, BBC3, UBE2N, MYO18A, CYP20A1, SMARCAD1, UQCRC1, ACTB, DBN1, GADD45GIP1, EIF2AK2, TUBA1C, DAZAP2, HCCS, ADAM17, ITGA6, IL25, PDE2A, MSRB2, CREB1, ACTBL2, MYH9, CKAP4, DNAJB2, COX15, RDH13, YWHAZ, SIRT4, TAOK2, FUS, DUSP1, WDR6, GLT8D1, MTARC1, TMED5, RAB5A, MON1B, TMX3, FLT3, SLC31A1, VAPB, RILP, SH3GLB2, RUVBL1, LAMP2, HDGF, NUP155, MYO5C, MTFR1, UBE2D1, IAPP, RAD23B, PRUNE2, HSPA4, BAK1, SLC25A20, REEP4, BIRC2, SCO2, SEC61B, IL33, EIF3C, XBP1, MTCH2, ORMDL3, TXN, MAPK9, DCN, VPS29, SIAH1, TMEM165, FBP1, CHDH, CYCS, ACSL4, RTN4, B3GAT3, SLC3A2, VPS37C, DDX39B, SPTBN2, SPTAN1, CDKN2A, HK1, SLC38A7, TMBIM6, MAPK10, PRKCD, AJUBA, IRGM, KPNA5, FUT8, PLSCR3, SFXN3, SEC62, HS2ST1, APAF1, RPL28, SARAF, SPTBN1, NEXN, TMED1, UCP1, TTC1, MVB12B, VIM, GOLT1B, ALB, AURKA, ATG3, PLEKHA1, SLC75A1, KIAA1671, RAI14, VPS16, HNRNPDL, ABCC5, ATP6V1A, TRAP1, HSPA1A, DDRGK1, GALNT1, ERGIC1, CCDC127, PRPF8, SLC25A46, ATAD3B, A2M, VPS13A, GAK, VCAM1, RNF26, SPECC1, TRAPPC12, CPT1A, NPC1, JUP, TRAF6, DSG2, MCU, STX16, BCAP31, OIP5, YAP1, UBE2D2, PFAS, ATP6V1G1, LMO7, IGF1, USP14, IGF2R, GOSR1, PEX2, MTPAP, ADH5, RAB1B, PLEC, YWHAE, DSP, ABCB10, PRCC, UXS1, WDR24, MRPS2, STX8, RELL1, MAPK3, DISC1, DCD, IL24, CDIPT, RIPK1, PPP1R18, BAIAP2, SLC35A3, GHITM, TRPV4, COL11A1, KEAP1, ITPR3, DPYSL5, TARDBP, DST
Column: Table1.xlsx-Sheet1-Unnamed_1

Genes (242): TACC1, CYP51A1, ATP6AP2, UVRAG, DHFR, WFS1, UBQLN1, APBB2, NBEA, DOCK6, NDUFB10, GDI1, GPHN, ROCK2, SLC39A10, RPTOR, SGPL1, PGRMC2, SEC63, CLCC1, PTPN1, TMEM43, CHM, CAPNS1, NDUFA8, PPM1G, LRP8, FBXW11, SOAT1, PDE8A, STX7, SCD, LBR, HLA-C, SLC1A1, VAMP8, ZFYVE9, VPS13B, SLC7A2, RABGEF1, DNAJC13, POMGNT1, SV2A, VAC14, ITGA5, STX5, RNF14, PI4KA, SCD5, UGDH, GIGYF2, UCHL1, KIDINS220, FMN2, EFNB1, BCL2L2, CPD, ATP4A, VTI1B, INF2, VAMP2, LAMTOR3, GLE1, STAM, EWSR1, KIF1A, SLC12A7, TPD52, VPS33B, PIGS, STIM2, SLC33A1, ADGRL2, JAM3, THOP1, TOR1AIP1, PIK3R1, SLC6A15, ECE1, WWOX, BCKDHB, RRAGC, SCFD1, TRPM7, GRN, SH3BP4, FURIN, RRBP1, GLS, SEC24B, ITGB1, CAMLG, ITGAV, PEG3, VRK2, AK2, RAB11FIP5, PCDH7, PLXNA1, LRIG2, GOLGA2, ATP7B, SAR1A, BCAT2, PTPN13, ALDH3A2, SCARB1, SLC30A5, SLC4A7, SNX2, GOSR2, HPS3, JPH1, CDKAL1, PAK2, APBB1, PLEKHM1, PIGK, CD9, LEMD3, PIGT, FLCN, RAB23, HMOX2, STIM1, CTDSP2, CLCN7, PACC1, SCAMP1, PRKCI, DOCK8, ACBD5, STX6, STT3B, SLC12A2, ATF6, FAF1, RALGAPA1, OCLN, EPS15, GBF1, MIF, SMAD2, SLC27A4, YME1L1, AAAS, HSPA1B, PEX1, NEO1, LRIG1, TMPO, AKAP12, PPFIBP1, SLC26A2, SPG11, MAD2L1, MBOAT7, ITPR1, NBAS, GLUD1, PEDS1, NISCH, POR, MCAM, ATP6AP1, NOTCH2, PIK3R2, MYC, DCTN4, KDELR1, TMEM38B, LNPEP, STARD7, VPS33A, FYCO1, ARFGEF2, LAMTOR2, EIF2AK3, VPS41, BICD1, ADAM22, CDC34, SNAP23, LRP2, ATP6V1F, PIP4P2, GOPC, UBE2J1, SNX1, MADD, RTN3, SAR1B, MARVELD2, RPS6KC1, PREB, SIRT5, SLC29A1, DGKE, PIK3C3, CALM2, ATP7A, GGCX, DIAPH2, TSC1, PKMYT1, COG2, MTMR4, SLC38A2, PEX6, SLC35A2, CDC42BPA, LYST, ABCC4, TRIP11, VAMP7, MTDH, PRKD3, ANKLE2, UBE2E3, SCAP, CTNND1, CXADR, PLD1, MAP3K7, PIKFYVE, COG6, STARD3, PUM2, RAB5B, ABCD3, PIK3R4, VPS37A, VANGL1, ITPR2, KTN1, FIG4, COG4, ATL1, GORASP2, MAPK15, SLC4A2, CISD2
Column: Table1.xlsx-Sheet1-Unnamed_2

Genes (238): DENND4A, TMEM131L, DMXL2, WASHC3, GRAMD1A, BNIP1, SYNGR2, FNDC3A, MXRA7, SRPRA, EMC4, PGK1, PIGU, TMEM201, VPS26A, VPS8, TMX1, SACK1B, SEH1L, STXBP5, AKAP11, TAPT1, GPRIN1, ZDHHC13, TENM1, SCYL3, ARMC10, MAPT, LRCH4, OSBPL8, DENND4C, TRIM13, SNX19, SEC16A, ARFGEF1, GPAT4, MIGA1, EMC2, STX12, RETSAT, EMC7, TMEM161A, RNF103, THAP11, SEC24A, WASHC1, TMCO1, CDK5RAP3, SNX17, TMEM214, COG3, ESYT2, TOR1AIP2, PLEKHM2, MACO1, FNIP1, VMP1, SNX30, RABAC1, TBC1D22A, TMOD3, WASHC4, ZW10, SGTA, HSPB1, ARL8B, VPS26C, TEX264, BLTP3A, LRCH3, LACTB2, SNX4, HEATR5B, SYNE2, USP32, STK11IP, CCDC47, ANKS6, VIPAS39, GOLGA5, ZFYVE27, ANGEL1, DDX54, LAMTOR4, DNAJC1, WASHC5, C19orf25, TMED9, ATP9A, STBD1, PDZD8, VKORC1L1, ARMCX2, ST7, IGH, PLEKHM3, TMEM106B, SLC30A6, ACTR10, SNX14, RIC1, RTN1, SCIN, RUNDC3B, DHRS7, CHML, SEMA4C, UBXN8, PPP1R15B, DOP1B, ARFIP1, OSBPL1A, RABL3, OSBPL10, WASHC2C, TYW1B, OSBPL9, BORCS6, ATF6B, MEGF8, NFKB1, RUFY2, UBAP2L, DNAJC16, PPP3CA, CHP1, ANKRD27, SYNJ2BP, RASAL2, PDXDC1, TRABD, MYO19, CDCA3, SUN2, ARFGEF3, LRIG3, PRKACA, TYW1, SCAMP3, YKT6, NETO2, ACBD3, NDC1, PARP16, ANKRD50, LNPK, WASHC2A, TMEM87A, FAM171A1, GCC1, SLC35E1, RAB29, WDR91, KIAA0319L, FAF2, SNX11, DMXL1, RUFY3, MOSPD2, TEX2, WDR7, RBSN, USE1, KIF16B, HS1BP3, NUP35, UBXN4, TMEM209, OSBPL11, GOLGA3, AUP1, UBE2E2, VPS35L, GRIPAP1, FANCA, GPHRA, SUN1, STX18, RINT1, SMCR8, GOLGB1, B9D1, WDR41, RGP1, BORCS5, SLC30A7, COA7, CDK5RAP1, TMED8, EXD2, VPS26B, ALDH2, YIPF3, FKBP15, CPNE8, KHNYN, SNAPIN, APPL2, EMC3, PRR11, SRPRB, FAM135A, SNX29, DHX29, NUP42, AR, VMA21, TMEM106C, SNAP47, TMEM131, TMF1, VEZT, SCFD2, CEMIP2, RRAGA, WDR81, RHBDD3, BET1L, ANKRD46, DHX57, BLOC1S2, TRAPPC2, VPS45, VPS18, GPAT3, FNIP2, GOLGA4, LAMTOR1, DEF8, WDR59, KXD1, RABGAP1, ZC3HAV1, MIOS, NECTIN2, EMC8, CTSK, RHBDD2
Column: Table1.xlsx-Sheet1-Unnamed_3

Genes (240): RHOU, P2RX5, UBE2Z, MRPS10, KCNK3, LEPR, CALCB, FXR2, NMUR1, CD163L1, BAG3, PIK3CA, CRNKL1, NPEPPS, CAPS, RBM18, HPR, KRT6A, FANCL, UGCG, TCP1, HES1, C5, FGFBP1, RNF34, FANCF, PRKG1, MAP2K7, WBP11, FABP1, CPA3, GOT2, DPF3, CSPG5, CLINT1, NME2, EMC6, BOC, HCAR1, ACTRT1, E2F1, ENO2, KCNN3, HILPDA, LENG9, SLCO1A2, ALPK1, KAT2A, PDK4, SERPINB10, ACTL6A, U2AF2, NR2C2, CLUH, PLOD2, HSP90AA1, TMEM39B, RAC2, NEFM, MAP1A, MYH11, CHAF1B, MBD5, SLC1A4, SREBF1, ELMOD1, MAPK11, ITGAX, HSF2BP, KCNQ1, MAPK8, KRT73, IHO1, PSMB10, ISG15, GDF5, MYOM1, ALKBH5, ZDHHC8, MT-ND5, SNTG1, LRRC46, PSMD8, TREM1, OMA1, TRIM31, KIAA1549L, PDK1, WDR75, COXFA4L2, STAT2, MYBPC1, ASB2, SUPT3H, WSCD1, DTWD2, UBL5, MTSS1, SLC1A3, CLVS1, HPS4, SNRPF, CLDN7, ZBED3, OBSCN, DPH6, MSTN, SCN1A, ZNF189, ITPKC, MDM2, CLN5, SMURF1, STK3, PHYHIP, SLC35B3, UBE2J2, LRRC17, PSMB7, CORO1A, NAA16, CHST3, EIF2S1, CDKL2, PGK2, NTHL1, SNRPD1, TEAD4, BAP1, WDR46, ZNF593, YIPF1, MICALL2, SMAD4, MAP3K12, PDHA1, AKR1E2, HHAT, NAA10, LMCD1, SIRT2, UBE2G1, MIS18A, GPM6A, RBIS, ZBTB17, REP15, NDUFB9, CYB5R1, NKAP, ABLIM3, GFAP, CKB, TMEM203, DKKL1, TUBB, ALAS2, UBD, CCL2, DNAAF2, GABRA5, KRCC1, FZD5, CNP, GLUL, NRG1, TXLNA, POLR3A, NAXE, GPR26, DOCK3, RNASE2, PRKD2, SLC35C1, RFWD3, FGF14, SNIP1, MAP2K5, PEMT, FAM13B, MYLK, NUP93, MEX3C, SFRP4, SLC17A9, ACIN1, PNPO, FCGR3B, HNMT, SLC25A19, IFNL3, SAE1, ACKR3, HAPLN1, PPM1K, GLS2, GSK3A, COX8A, PFKP, TMEM39A, GPHA2, ADRB2, TUBA8, OSCP1, EVA1B, ATP1B2, U2AF1, IL9R, SLC37A4, SRSF4, C1orf210, SNRPB2, LARP1B, FAM20B, REEP2, ADAMTS7, TEX38, RIMS3, LEPROT, TNIK, ANXA5, PEX3, LSM4, UBE2A, HSP90AB1, GMIP, IPPK, FGF7, ZCCHC17, UBE2D3, ZNF681, TDP1, DZANK1, NBPF3, DRAM1, CD93, PLAGL2, SLC22A3, VPS11, SNPH
Column: Table1.xlsx-Sheet1-Unnamed_4

Genes (228): NPM1, LRPAP1, NBN, UBL4B, COX6B1, TDRD12, CANX, RPS6, PDIA4, OCIAD2, DHX9, DIABLO, OR13C4, IMMP1L, USP4, ULK2, HNRNPH1, GLRX5, ATG101, MS4A4A, FOXL2NB, JMY, DHX38, DDX17, APLN, RPS14, POLRMT, MAOA, STING1, UTRN, EIF4B, RPL12, PABPC1, KIAA0232, SFPQ, NLRX1, C1QBP, CCND1, SLC25A36, ZNF185, EDC3, DNAJB6, SUCLG2, MRPL35, RPL23A, IGF2BP1, NF2, HSPA6, MRPL13, ACSM6, MIGA2, ABCB1, XIAP, HDAC3, TNFRSF1A, PRKCSH, CHD6, MRPL41, AIFM1, HNRNPA1, DAAM2, IGFBP3, RPN1, CLU, COG1, HNRNPU, IDH2, ZNF787, HSPG2, PMPCB, HNRNPM, PARP1, CASP14, SATB1, IRF3, NAGA, DNAJA3, UQCRFS1, CNTNAP4, IMPDH2, HEATR6, EDC4, MRPL49, ATP5F1A, PKM, CALR, MYO6, IKBKG, EIF2AK1, ABHD5, RPL22, CISD3, ITGB4, FOS, ALDH7A1, HGH1, ACAA2, GNE, IMP3, CAPN1, USP19, TUBB4B, TUBB6, SHARPIN, SCRN1, IDH3G, TMEM59, ATP13A2, UBQLN2, PRELID3A, LONP1, PSMD3, RGS17, CYC1, TMEM150B, RASD2, MUCL3, PSMC1, CPT1C, APOL1, CNOT7, NR3C1, SPC24, CD44, ABHD11, SLC25A3, RBCK1, HNRNPA2B1, RACGAP1, HSPA2, CLPB, MRPL28, NTN4, FOXO1, PFKFB3, GPC1, RPS6KB1, WHAMM, DUSP22, TRPC5, NADSYN1, RPS16, KDR, TSGA13, APLNR, FOXM1, STK38, IL13RA1, TRAF2, HNRNPK, XRCC6, RPL13, SELENOI, MGRN1, TGM2, CCT2, PDK2, APOE, MRPS7, SNRNP200, APTX, KCNH3, TRPM2, HNRNPC, KCNAB2, SLC39A1, HDHD5, MYLK3, MRPL3, PSMA7, EPHA3, MRGPRE, IFIH1, DNAJC3, PACRG, LGALS1, P2RY4, CHKB, SSBP1, PRDX1, AK4, CCT3, SCO1, DDX3X, IMMP2L, MLLT3, NR4A3, PMPCA, PACS2, ADRM1, HSPA5, HMOX1, CDK2AP1, EPG5, KMO, GAS2, TNF, LMNA, MIEF2, IRS4, PSMB5, TUBA1B, TMSB4X, HSP90B1, LMNB1, HNRNPA3, SUCLA2, NUPR1, SNCAIP, NLRP14, DDX5, RHOT2, MMP2, ACTG1, PPAN, MRPL37, RPL7, SART1, ERCC8, PRDX6, MYCN, TGM3, MATR3, CETN1, CASP8, STUB1, P2RX7, ERAL1
Column: Table1.xlsx-Sheet1-Unnamed_5

Genes (239): IL6R, LMNB2, UBA1, TLR9, H2AC18, DGKZ, TPI1, CCT5, IL6, AGPS, NACA, COL1A1, MCM7, RDX, ACTN4, H3C11, CUX1, H3C8, FLNA, RANBP2, RPS3A, ASNS, HYOU1, ALDOA, CTSD, PRDX2, ACLY, MSN, RPLP0, ATP2B3, MARCKS, PSAT1, H3C12, PABPC3, CCT4, EEF2, CHD4, MCM4, MCM5, FKBP4, CIRBP, CSTA, PPP2R1A, HDLBP, SDHA, ARHGDIA, ACACA, P4HB, FAM131B, PPP1R12A, RPSA, PPIB, YWHAQ, TACC3, NDUFS3, SLC25A11, TRPC4, ANXA2, ARAF, TUBA4A, TMEM11, HNRNPF, PSMD4, PSMD2, H1-0, MAGED1, DLAT, RPL21, IST1, H3C4, EZR, PSMA1, TRIM32, MCM3, C4A, PARK7, GMPS, RPL18, EIF4A3, PKP2, NTPCR, RPL11, GANAB, H3C10, RPL26L1, SLC25A13, MCM6, HADHA, H3C6, GPI, SON, IGF2BP2, RBMX, CCT6A, PCK2, FXR1, TP53INP1, STK32A, H3C7, SRSF7, IL1B, ABL1, CTPS1, RPS2, TPM1, FLNB, CLTC, MTNR1B, DYNC1H1, PSMB1, AFG3L2, HADHB, ATR, CALM1, DNAJA1, SYNCRIP, NUCLEOLIN, ACTG2, MCM2, RPL5, PRSS1, H3C3, ATP2A2, RPL8, BAG2, ATIC, CHGA, SLC1A5, H3C1, GART, RPS18, GSN, ZYX, RAN, HAND2, STIP1, VCL, NUMA1, MTHFD1, PABPN1, PPY, EPRS1, PDCD6IP, CA7, LRRFIP1, CA2, MYH10, RUVBL2, DDX41, RBBP4, TUBB1, PSMA5, RPL10, SNAP29, PDIA6, RBM14, RPS25, DSG1, CLPP, NDUFS4, CHCHD6, PSMA6, ARF1, PRMT5, PPARG, HNRNPR, SET, MSH6, NONO, SCN5A, MARK2, PFN1, RCN2, FASN, LDHB, PCCB, PTCD3, ATP1A1, ERCC6, AMOT, AHCY, C4B, CAD, DDX6, H3C2, YWHAG, EPAS1, PSMC2, RPL6, SLC25A1, FLNC, EIF4A1, MDH2, NDUFS1, SF3B1, CACYBP, RPS8, RPS19, EEF1A2, SF3B3, ACTA2, ATP2B1, IRAK1, RPS3, SMC1A, AKR1B1, PPIA, RPL14, RACK1, RPL17, HNRNPH2, GJB1, RBM39, TKT, PRKDC, ATG9B, SLC6A1, HSD17B10, MCCC2, SERBP1, PCCA, PSMA4, BRCA1, GCNT2, NDUFS2, FARSB, TUBB4A, ATP5F1C, RPL7A, PSMD1, RPL35, CFL1, RPS15A, TPM3, SMC3, NME1, PSMA3, SNRPB, RPS20
Column: Table1.xlsx-Sheet1-Unnamed_6

Genes (240): FHOD1, ATRIP, SND1, NUFIP2, SRSF2, DSC1, TUBA3D, PABPC4, ANXA6, PSMC5, KARS1, IFT74, KIF1C, EIF3L, TRIM28, PLD6, H2BC21, FUBP1, TCF25, ELAVL1, ACSL3, EEF1G, CDC40, C1orf35, SUGP2, ZC3H3, HNRNPCL1, BCLAF1, DDX47, MRPS28, MRPS31, RBM8A, UFM1, PRPF19, PNN, S100A8, APOOL, MRPS27, NCDN, FBXL2, RALY, AHNAK, H2AC20, NUP210, AGK, GARS1, CCT8, DHX8, S100A9, SRRM1, SEPTIN9, PFN2, RPS7, UBE2V1, MTFR2, SBSN, WRNIP1, EPPK1, MTCH1, NOP2, HSDL2, ATXN2L, VGF, UFL1, SRP72, H2AC11, FUBP3, LIMCH1, RPL27A, IARS2, DNAJC11, CALML5, KCTD3, DHX15, PA2G4, KHSRP, FLG2, H4C1, TLN1, CHGB, MRPS22, RPS9, ST13, GAN, CASC3, LARP1, KLHL9, RBM15, CDSN, DHX16, MAGED2, IARS1, UFC1, COX6A2, DBT, LARS1, KHDRBS1, TBC1D9, EIF3B, YBX1, SHROOM3, SF3B2, UBAP2, DIS3, FLG, EFTUD2, SMC4, UBA5, U2SURP, PIP, RPL24, AMY2B, MRPS18B, PSMB2, ASPSCR1, ZNF326, INA, LIMA1, SMPDL3B, MYO1B, NKTR, MAGEE1, MPRIP, CGN, CEP55, SARM1, MYO1C, MRE11, SSB, PRP4K, ILF3, PPFIA3, RAB5C, DDX21, ZC3H13, ZNF746, SPAG9, SRSF3, GGCT, GSPT1, SF3A1, CTTN, H1-4, VARS1, UCHL5, GSDMA, RPL9, DNAJC7, ZC3H14, DAP3, CSE1L, PSMB3, PAICS, MARCKSL1, CBX3, RPL4, MRPL12, ECD, RPL26, ZC3H15, RNPEP, ARCN1, ATP5PO, LUZP1, FUNDC2, CBX1, VAT1, GCN1, UBE2O, MOV10, SPECC1L, PCM1, NPLOC4, IQGAP1, YBX3, HTATSF1, SFXN1, CALU, PSMB6, MISP, PLS3, MRPS15, EIF5B, UFSP2, RPL27, CCT7, FANCG, LGALS7, RPL29, H1-3, FABP5, ARMC1, CILP2, SRSF9, APOO, SRP68, HNRNPH3, PSMA2, SHKBP1, ATP5MF, RPL19, NPC2, MYL12A, SEMG1, TIMD4, HNRNPL, SUPT16H, RFC4, TPM4, RBM25, RARS1, SRRM2, CALML3, UBE4B, CEBPZ, EIF3A, PRPF6, H1-2, LCN1, IRF2BP2, DROSHA, S100A7, THRAP3, CLPX, MTA2, SRSF1, LARP7, ZNF804B, COL5A3, DYNC1I2, RPN2, MRPS23, PRRC2C, PABPC1L, PRPF40A, RBBP7, GATAD2A, IGF2BP3, PIWIL3, RBM27
Column: Table1.xlsx-Sheet1-Unnamed_7

Genes (234): TMED10, RPS27, FARSA, PYCARD, GRK6, TEC, IL4, GSK3B, PSMC4, H2BC13, PRKCA, MARK3, ZNF462, TUBB2A, MMP13, PRKAB2, KLF4, PSME1, FBL, CTNNBL1, FGFR1, TAB2, MMP8, PSMD9, PCBP1, SPRY2, ACTA1, FGF13, PRPF31, SCARA5, FOXO4, BCKDK, RPS26, CDK14, TFAM, EEF1D, PSMD7, DNAJA2, PIM2, FGFR2, CAMK1, CDK10, H2AC14, NEDD4, NFIC, HMGCS2, MYBBP1A, CXCL12, TRIB3, PSMC6, BIRC5, PARP2, HMGB2, MPG, GPAM, RFC1, MAK, PALM2AKAP2, USP10, UROD, FMOD, CNOT1, MDK, PLD2, RECQL4, H2BC26, H2AJ, NOP56, ACVR1, H2BC11, EPHB2, HADH, BAD, PDE4D, CYB5B, RCC1, USF1, NPHP1, ACO2, PSMD11, UBE2M, H2AC25, GNL3, PIAS2, PIM1, CYB5R3, AATF, NUMB, KIFC1, H2BC18, NEDD8, SHMT2, CLOCK, MGST2, RBX1, TOLLIP, SOD2, PLA2G6, CLN8, HDAC5, SMARCD1, H2BC3, KRT18, EPHB4, LIMK2, TUBG1, BANF1, H2AC4, ACSL1, MUTYH, MAOB, RPS6KA3, RET, PLP1, EIF4G1, H2BC15, PAK6, SAMHD1, IKBKB, CDC20, NANS, COLEC12, KPNB1, ABCF2, MPZL1, EGFR, PPP1CB, MITF, ASPH, PTPRN, H2AC12, QKI, BLK, PAFAH1B1, PRMT1, ANGPTL7, RALA, CCNE2, HAX1, SHMT1, IFT88, H2BC12L, PSME3, ENDOG, LIMK1, BOK, H2BC5, SLC25A6, FN1, H2BC14, RAB35, PSMC3, PDGFB, H2BC17, H2AC6, CHMP2B, PSMD14, VRK3, ACTC1, H2BC12, SLC18A2, PSMB4, KCNAB1, PUF60, SKP1, H2AC7, CAPN5, CSNK1E, IL7, TANK, STAT6, AIMP1, CCBE1, MICOS13, CHMP4B, RPS24, CAT, SNRPA, NDE1, EPHB3, AKT3, RADX, MEST, PRKCB, BUB1, RAD23A, UBR5, PRKAB1, CASQ2, SNAP25, RPL15, AKT2, MAPRE2, IL10, FGF10, LGALS3BP, USH1C, SDCCAG8, PSMD12, ACVR2B, PSME2, RPL10A, CPAP, PSMD13, H2AC1, TERB1, MNDA, RORB, MET, PRKCG, EIF4A2, NOS3, CUL1, S100B, INPP5K, MAP2K6, H2BC9, SMOC2, TLE3, PHGDH, H4C11, TP73, NFIA, ERBB2, RALB, TECR, DHRS2, CASP3, PCBP2, BUB1B, PRKACB, NEK1, RPS12, MEF2D
Column: Table1.xlsx-Sheet1-Unnamed_8

Genes (224): TSLP, DHX40, CHCHD10, SFR1, CILK1, ACOT8, CCN2, HMG20A, ILKAP, THAP7, GORAB, WDR18, KIFC3, AKAP19, MTUS1, PPHLN1, CHMP3, ERICH2, TMEM237, PSMD5, SACS, ERG28, ODF2L, ZNF688, MAP1S, MT-ND1, CCDC88C, MBNL1, PSMD10, RPL23, RPL3L, MYO9A, BRIX1, PRICKLE2, PHLDA1, MED22, KRT6C, CFAP300, UXT, LETMD1, TC2N, GGA2, TECRL, DNAJB12, DNAJC30, PNOC, GPER1, RRP15, CKAP2, HEATR3, PRAME, GPM6B, CEP112, TMPRSS5, PIEZO1, RRP1, SPATA4, NKD2, RAB39A, CLIP3, SRPK3, APOBEC3C, S100A16, MIS18BP1, TMOD2, RPL22L1, TOM1L2, GLRX2, PLP2, C1orf105, TBPL1, TGIF2, AKAP14, ZFYVE21, MRM3, SLC25A26, SREK1IP1, SRCIN1, ZNF684, CMTR2, MRPL18, SNX33, RPL30, PGAP4, ALKBH3, MRPL21, ZNF574, OLFML2A, RWDD4, GLIPR2, HNRNPAB, MPP3, DNAH14, PSMD6, NOP58, TEX29, SRSF10, PUSL1, SUMO2, MRPL52, AKIRIN2, FCF1, GEMIN2, GMCL2, HPF1, FYTTD1, GET4, NDRG2, PIGY, GLCE, KIAA1586, SLC7A6OS, TMEM128, POLDIP2, ZKSCAN8, PDE12, TMEM120A, TMEM107, RRP12, COXFA4L3, KIF12, PNRC2, TEX10, INTS7, NUDT16L1, UBE2E1, SPDYA, PPP1R21, ZMYM5, RGS22, JADE2, DRAP1, LTV1, ZNF558, KCTD14, MED27, RNF20, RPS19BP1, AK8, PPP1R17, GNL2, KHDRBS3, IPO9, GNLY, RPS11, MRPL27, H2AZ2, GPKOW, RAB32, DDX10, TSBP1, OSTF1, PDCD7, AFDN, H3-3B, YPEL5, ABCF3, PRRC2B, SLAIN1, INKA2, PCBD2, ANP32E, REEP3, TMEM14A, PSMF1, C11orf16, POLR2K, MYOG, WDR77, ZBTB44, LYAR, ACSM3, RBM23, CXCL9, MRPS14, HMG20B, RGS1, CCDC60, SEC16B, MOB3A, ATF5, ZUP1, LRRC8E, NVL, APOBEC4, ASPHD1, MOB3C, SRM, AMOTL2, MTIF3, RSL24D1, TMEM147, ZC2HC1C, SPCS2, ORC3, RPL36A, SS18L2, TAF9B, NAT10, MT-ND4, GBP2, PAAF1, C22orf31, YIPF6, STYX, TBKBP1, TENT5D, CPEB4, RBM33, OR14K1, S100A13, CHCHD2, ATAT1, SELENOK, XRN1, C1orf115, CLHC1, DOHH, PNO1, CCDC186, LRRC20, TMEM134, TRIM44, RPL37A
Column: Table1.xlsx-Sheet1-Unnamed_9

Genes (6): ATP5F1A, CASP8, PINK1, COL1A1, ACTB, MAP1LC3B
Column: Table3.xlsx-Sheet1-Table_S3_Antibodies_for_Western_Blotting

Genes (54): BCL2, GABARAPL1, TFEB, PRPF8, OSBPL5, SHC1, HDAC6, NLRP3, NDUFA10, ATAD3B, ARMCX3, MAP2K3, BAG5, TXN, PLSCR1, SLC12A4, NME4, HK1, UQCRC2, VDAC1, HSPA1A, SNCA, CALCOCO2, PRKAA2, LRRK2, SLC12A6, SLC25A4, PRKCD, TAX1BP1, TGFB1, BCL2L13, STOM, TCHP, BNIP3, SPATA18, AKAP1, NBR1, ATG7, TP53, TSC2, OCIAD1, UBC, TSPO, FUNDC1, GDAP1, BAX, RHOT1, HK2, MFN2, WIPI1, STEAP3, USP36, TIMM44, TBC1D17
Column: Table4.xlsx-Sheet1-Table_S4_Differential_Mitophagy-_Related_Genes

Genes (54): TMED5, SPTAN1, YWHAE, DUSP1, CAMKK2, YAP1, E2F3, BST2, TAOK2, FBP1, RAI14, ENO1, KPNA5, DAZAP2, NEFL, ACSL5, HSPA4, DCN, TRPV4, CORO1C, GAK, ABCC5, CPT1A, APAF1, SDCBP, CD55, DNAJB2, LMO7, CDKN2A, MON1B, MYC, CAV2, ITPR3, GALNT1, GHITM, TARDBP, MYH9, MTFR1, DST, A2M, RTN4, RIGI, JUP, IL33, ACTB, VPS37C, CYCS, TXNIP, MYO18A, SPTBN2, VCAM1, SLC31A1, ABCC1, PSMB8
Column: Table4.xlsx-Sheet1-Unnamed_1

Genes (54): LRP8, COG4, UCHL1, PTPN13, ECE1, NISCH, ITGA5, DOCK8, GPHN, DGKE, ITGB1, PLD1, STIM1, PEX1, DIAPH2, COG2, ABCC4, SNAP23, KTN1, UGDH, RABGEF1, AKAP12, SH3BP4, WWOX, LBR, VANGL1, HLA-C, SLC4A7, SGPL1, NBEA, NOTCH2, CD9, SLC12A2, GRN, ITPR1, RTN3, JAM3, PPFIBP1, TRIP11, SLC7A2, TSC1, GDI1, SV2A, KIF1A, THOP1, MADD, SOAT1, APBB1, SLC35A2, MCAM, VPS37A, CXADR, PIK3R2, LRIG1
Column: Table4.xlsx-Sheet1-Unnamed_2

Genes (54): ST7, USP32, GOLGA4, ACBD5, VRK2, SYNE2, WDR59, TEX2, DHX29, GRIPAP1, CCL2, PRKACA, ARFGEF1, TMEM106C, SYNGR2, TMF1, PGK1, SEH1L, ZC3HAV1, UBE2E2, GOLGA3, MXRA7, AKAP11, APBB2, VAMP8, TMEM87A, TMOD3, HSPA1B, ANKRD50, MOSPD2, NFKB1, FYCO1, DOCK6, DENND4A, AR, VPS26A, MAPT, CDK5RAP1, SLC38A2, SNX30, ENO2, RUFY3, CPNE8, OSBPL10, SCIN, LYST, SLC30A7, GOLGB1, SGTA, RUFY2, PRR11, TBC1D22A, STX7, GLUL
Column: Table4.xlsx-Sheet1-Unnamed_3

Genes (54): HAPLN1, RAC2, MYLK, U2AF2, PFKP, ANXA5, FXR2, PRKG1, SNPH, ALPK1, CALCB, SLC25A19, TDP1, SFRP4, FCGR3B, REP15, NEFM, NME2, CORO1A, CPA3, PDK4, ALAS2, WBP11, LEPR, GMIP, ACIN1, REEP2, PDHA1, MTSS1, TEAD4, HSP90AA1, GOT2, PSMB10, MAP3K12, POLR3A, SLC1A4, MAPK8, UBD, ATP1B2, ITGAX, SLC35B3, ISG15, CKB, HNMT, MAP1A, OMA1, LMCD1, TREM1, MYH11, TUBB, ADAMTS7, CHST3, LRRC17, TMEM39A
Column: Table4.xlsx-Sheet1-Unnamed_4

Genes (53): RNASE2, TRPM2, IDH2, P2RX7, TRPC5, KCNN3, TNF, HMOX1, DAAM2, DUSP22, HPS4, LEPROT, SUCLG2, MATR3, APOL1, CPT1C, NR3C1, TGM2, CHD6, TNFRSF1A, UGCG, MYBPC1, DHX38, ABLIM3, MRPS7, DNAJA3, HSPG2, APLN, SCRN1, PACS2, LGALS1, JMY, HES1, GLS2, ZNF185, MLLT3, MS4A4A, CCND1, KMO, NR4A3, IFIH1, CASP8, NTN4, UTRN, RACGAP1, ERCC8, NKAP, TMSB4X, PARP1, IL13RA1, CD44, MYO6, LMNA
Column: Table4.xlsx-Sheet1-Unnamed_5

Genes (54): VCL, RBBP4, NDUFS1, PFN1, FLNB, ANXA2, P4HB, IL6R, IGF2BP1, MARCKS, MTHFD1, DYNC1H1, IL1B, NUCLEOLIN, IL6, RPL12, FLNC, SMC3, LRRFIP1, TPI1, FLNA, RBM39, GPI, PPARG, CCT3, ACTA2, TUBB1, ABCB1, SON, PRDX2, PPIB, PPIA, RPS2, CFL1, IRAK1, SFPQ, CTSD, MSN, RPS19, TP53INP1, DDX17, RPL10, COL1A1, NME1, BRCA1, PABPC1, MYH10, PDIA4, TUBB6, EEF1A2, ATP1A1, CIRBP, ACTG2, CA2
Column: Table4.xlsx-Sheet1-Unnamed_6

Genes (54): DHX8, CALU, UBE2O, AMY2B, ZYX, MYO1C, ZC3H14, BCLAF1, KCTD3, AGPS, FHOD1, CSTA, IFT74, S100A8, VGF, SRRM1, CEP55, S100A9, LARP7, PRP4K, AHNAK, KIF1C, FKBP4, SF3B2, TLN1, FUBP1, ILF3, MRPS23, PLS3, IQGAP1, CHGB, TRPC4, SUPT16H, EIF5B, INA, MYO1B, CHGA, IGF2BP2, NPC2, SF3A1, SLC1A5, CEBPZ, MTA2, CBX3, ECD, CLPX, NUMA1, PCM1, IGF2BP3, DHX16, GAN, MCM6, GCNT2, TPM4
Column: Table4.xlsx-Sheet1-Unnamed_7

Genes (54): EPHB4, RORB, AKT3, EGFR, C1orf35, AKT2, VAT1, ACVR2B, SNAP25, MAK, MMP13, PDE4D, ASPH, PPFIA3, HTATSF1, MMP8, BIRC5, SRRM2, CXCL12, MEF2D, PNN, PDGFB, IKBKB, CYB5R3, BUB1, NEK1, PARP2, PIM1, ACO2, PRPF19, PRMT1, ACVR1, CASC3, NOS3, CAT, STAT6, ZNF326, KLF4, NCDN, FGF10, HDAC5, BUB1B, FN1, KRT18, SOD2, MITF, ZC3H15, LUZP1, SHKBP1, RBM25, NKTR, CASP3, ACSL1, CUL1
Column: Table4.xlsx-Sheet1-Unnamed_8

Genes (54): GBP2, RNF20, SDCCAG8, CCBE1, HMGB2, RPL10A, OLFML2A, MTIF3, S100A13, ODF2L, ANP32E, LYAR, LGALS3BP, TSLP, SMOC2, MYO9A, PYCARD, KIFC3, ZBTB44, BOK, TANK, IL7, ZMYM5, TOM1L2, RAB32, RGS1, GPM6B, MNDA, GNLY, VRK3, MBNL1, PLP2, QKI, S100A16, NANS, RBM23, NAT10, RPL36A, UBE2E1, MPZL1, CXCL9, OSTF1, FMOD, REEP3, IFT88, PDCD7, SAMHD1, ZNF462, MTUS1, MGST2, TLE3, RBM33, CPAP, GGA2
Column: Table4.xlsx-Sheet1-Unnamed_9

Paper: PMC12605334
